Paper: PMC12229447
Source: Rummagene, which extracts columns of genes from supplementary tables. Genes are given as human symbols even where the study used another organism, and not in the table's order.

Column: 12276_2025_1476_MOESM1_ESM.pdf-0-Name
Genes (7): GAPDH, TCEAL1, TK1, POU5F1, NANOG, TK2, SIRT1
